Paper: PMC7692499 (part 10 of 14)
Gene lists read by software from the paper's tables and supplementary files (Rummagene). Names were converted to human gene symbols, whatever the organism studied; row order is not kept.

Column: 41598_2020_77777_MOESM1_ESM.xlsx-Supplementary_Table_3-Unnamed_647
Caption: The 20**1**  Supplementary tables
Genes (48): NCOA7, CCNE1, BUB3, XRCC2, GABBR1, RICTOR, TMEM97, ITPK1, DLG5, NUMA1, PCLAF, TGFB1, SCP2, STAM, PTPN6, PPP1R8, MDH1, BCL2L2, HK2, ABCB9, ATRX, NEGR1, MRTO4, ATP6V1E1, SLC25A28, HEY1, IDI1, HKDC1, NOTCH2, AAAS, GNAI3, VASP, L1CAM, SHC3, TSPO, RBL1, ABCD3, ELOA, BMP2, MOV10, ABI1, KIF3C, KIF5C, CHEK1, IGFBP2, CENPA, SGMS1, AKR1A1

Column: 41598_2020_77777_MOESM1_ESM.xlsx-Supplementary_Table_3-Unnamed_648
Caption: The 20**1**  Supplementary tables
Genes (48): XRCC2, SRXN1, B4GALT2, BUB3, DTL, YWHAB, PCNA, L1CAM, TMEM97, POLQ, GOT1, ID4, F2RL1, SERTAD3, NEGR1, EPB41, TLE3, RIPK2, GABBR1, WDR37, DOCK9, CCR1, TGFB1, PEF1, NCOA7, H2AX, TSPO, PES1, IGFBP2, LCAT, CDCA2, NLGN2, ATP6V1E1, NUMA1, RIT1, MAPK8IP2, AURKB, ABI1, VASP, RICTOR, ATP6V1H, RER1, TYMS, PPP1R8, DST, TYRO3, DLG5, MDK

Column: 41598_2020_77777_MOESM1_ESM.xlsx-Supplementary_Table_3-Unnamed_649
Caption: The 20**1**  Supplementary tables
Genes (33): ELOA, DBT, L1CAM, CCNB2, NOTCH2, HDAC1, BCL2L2, HMMR, SRXN1, SMC4, ARHGDIG, DLG5, MRTO4, LCAT, EPB41, SMOC1, VASP, ATP6V1H, NCOA7, NEK2, KCNIP2, CCR1, DTL, TYMS, POLQ, RICTOR, DLG4, TGFB1, GNAI3, NUMA1, HS3ST1, RER1, GABBR1

Column: 41598_2020_77777_MOESM1_ESM.xlsx-Supplementary_Table_3-Unnamed_650
Caption: The 20**1**  Supplementary tables
Genes (33): DLG5, EPB41, GABBR1, RBL1, TUBB, DLG4, DBT, SF3A3, ABCD3, CCNB2, B4GALT2, HK2, SPRY4, CCR1, HR, SHC3, IGFBP2, NCOA7, TYMS, CYCS, DTNB, GCNT2, PES1, RICTOR, PLAT, RAD54L, HDAC5, DOCK9, HDAC1, SMOC1, MOV10, YWHAB, AKT2

Column: 41598_2020_77777_MOESM1_ESM.xlsx-Supplementary_Table_3-Unnamed_651
Caption: The 20**1**  Supplementary tables
Genes (28): CYCS, KCNIP2, FGF13, VASP, NUMA1, ITPK1, BUB3, CYBB, LCAT, RAD54L, ABI1, MRTO4, L1CAM, STAM, DOCK9, HDAC1, SCP2, SLC25A28, KIF3C, NCOA7, RRM2, CDCA2, MTF2, PES1, BCL2L2, ABCD3, TMEM97, RIT1

Column: 41598_2020_77777_MOESM1_ESM.xlsx-Supplementary_Table_3-Unnamed_652
Caption: The 20**1**  Supplementary tables
Genes (38): HEY1, RAD54L, SF3A3, POLR1D, FSTL1, CDCA2, GNAI3, RBL1, MADD, ABCD3, NCSTN, CYCS, DBT, SMOC1, NDUFB8, E2F7, CCNB2, ELOA, GABBR1, TP53, TUBB, DOCK9, DST, TYMS, SLC25A28, ATRX, NLGN2, F2RL1, CYBB, RER1, TGFB1, MRTO4, PTPN6, STAM, BUB3, POLQ, IGFBP2, SMC4

Column: 41598_2020_77777_MOESM1_ESM.xlsx-Supplementary_Table_3-Unnamed_653
Caption: The 20**1**  Supplementary tables
Genes (33): GABBR1, SF3A3, RIPK2, CAPZB, BUB3, EZH1, TGFB1, SHC3, IGFBP2, NUMA1, DTNB, CYBB, SLC25A28, FSTL1, PES1, KCNIP2, B4GALT2, NDUFB8, BCL10, DLG4, BCL2L2, DST, TP53, STEAP3, ITPK1, TLE3, SDC1, RAD54L, SPRY4, UBE2I, CLP1, ABCD3, PCLAF

Column: 41598_2020_77777_MOESM1_ESM.xlsx-Supplementary_Table_3-Unnamed_654
Caption: The 20**1**  Supplementary tables
Genes (38): ITPK1, CHEK1, HK2, ELOA, DOCK9, BUB3, DST, PSMB2, FGF13, PPP1R8, TYRO3, SERTAD3, ATP6V0A1, NCSTN, CLP1, TMEM97, PES1, DBT, CYCS, SLC25A28, DTL, BCL10, CHI3L1, KIF3C, POLR1D, L1CAM, IGFBP2, DNAJC12, HKDC1, FSTL1, CAPZB, POLQ, NDUFB8, DTNB, SHC3, NOTCH2, RBL1, HS3ST1

Column: 41598_2020_77777_MOESM1_ESM.xlsx-Supplementary_Table_3-Unnamed_655
Caption: The 20**1**  Supplementary tables
Genes (38): MDK, ITPK1, UROS, AURKA, KIF3C, COL3A1, SERTAD3, CCR1, CYBB, NUMA1, BMP2, ID4, KCNIP2, POLQ, MOV10, TMEM97, DOCK9, SMC4, PLAT, BUB3, ABI1, VASP, DST, NCOA7, PTTG1, TGFB1, PCLAF, GCNT2, ABCD3, FGF13, XRCC2, EVI5, B4GALT2, ATRX, NEGR1, BCL2L2, LCAT, NDUFB8

Column: 41598_2020_77777_MOESM1_ESM.xlsx-Supplementary_Table_3-Unnamed_656
Caption: The 20**1**  Supplementary tables
Genes (28): AAAS, HDAC5, VASP, CCR1, PLAT, CYCS, AKT2, ITPK1, DST, ABCD3, B4GALT2, NDUFB8, FGF13, PPP1R8, CCNB2, DOP1A, TMEM97, CDCA2, KCNIP2, RER1, TUBGCP2, RICTOR, SERTAD3, RAD54L, HDAC1, L1CAM, BCL2L2, ATRX

Column: 41598_2020_77777_MOESM1_ESM.xlsx-Supplementary_Table_3-Unnamed_657
Caption: The 20**1**  Supplementary tables
Genes (48): PPP1R8, PSMB2, GNAI3, ATP6V0A1, AAAS, BMP2, ATP6V1E1, DOCK9, KCNIP2, ABCD3, IDI1, DBT, TLE3, HDAC1, DST, MRTO4, NCOA7, NOTCH2, WDR37, B4GALT2, F2RL1, NEGR1, MDK, E2F7, RIPK2, CDCA2, ASPM, XRCC2, FSTL1, TYRO3, PES1, TMEM97, TUBGCP2, GOT1, NLGN2, MAPK9, TP53, RICTOR, RRM2, BCL2L2, SF3A3, POLQ, SLC25A28, CYBB, RAD54L, VASP, CDKAL1, ATP6V1H

Column: 41598_2020_77777_MOESM1_ESM.xlsx-Supplementary_Table_3-Unnamed_658
Caption: The 20**1**  Supplementary tables
Genes (38): DLG4, NDUFB8, E2F7, B4GALT2, VASP, POLQ, CAPZB, LCAT, MRTO4, IGFBP2, RICTOR, STAM, DOCK9, TYRO3, TMEM97, RIPK2, SF3A3, NFYC, CYCS, EZH1, KCNIP2, SNAP91, DST, MAPK8IP2, SLC25A28, BUB3, PLAT, RRM2, TP53, ABI1, TYMS, HDAC5, ABCD3, GABBR1, CYBB, ATP6V1E1, PPP1R8, DTNB

Column: 41598_2020_77777_MOESM1_ESM.xlsx-Supplementary_Table_3-Unnamed_659
Caption: The 20**1**  Supplementary tables
Genes (28): GNAI3, ELOA, ETHE1, CENPA, ABCD3, ITPK1, NCOA7, PCLAF, PPP1R8, SF3A3, ATP6V0A1, EPB41, B4GALT2, IGFBP2, CYCS, GOT1, DOCK9, YWHAB, DST, SLC25A28, RBL1, FGF13, SMOC1, MAPK8IP2, UBE2I, BCL2L2, FSTL1, TGFB1

Column: 41598_2020_77777_MOESM1_ESM.xlsx-Supplementary_Table_3-Unnamed_660
Caption: The 20**1**  Supplementary tables
Genes (28): NOTCH2, NUMA1, ITPK1, FGF13, NCOA7, ABCD3, KCNIP2, B4GALT2, RBL1, HKDC1, CDCA2, GCNT2, ABI1, MOV10, ID4, STAM, VASP, HDAC1, PCLAF, PPP1R8, GNAI3, AAAS, RIT1, TUBGCP2, TGFB1, ABCB9, CCR1, BCL2L2

Column: 41598_2020_77777_MOESM1_ESM.xlsx-Supplementary_Table_3-Unnamed_661
Caption: The 20**1**  Supplementary tables
Genes (38): HDAC1, SERTAD3, WDR37, DBT, NLGN2, KCNIP2, HR, TMEM97, XRCC2, RAD54L, ABI1, AAAS, ATRX, GABBR1, EPB41, B4GALT2, YWHAB, TLX1, DTL, RICTOR, SHC3, GOT1, CCNB2, MTF2, PLAT, NUMA1, IGFBP2, CCR1, DLG4, TGFB1, MOV10, IDI1, SLC25A28, PPP1R8, NCOA7, SF3A3, FGF13, ATP6V1E1

Column: 41598_2020_77777_MOESM1_ESM.xlsx-Supplementary_Table_3-Unnamed_662
Caption: The 20**1**  Supplementary tables
Genes (38): HK2, SF3A3, CHI3L1, OAT, NEGR1, CYCS, DOCK9, MDK, MOV10, AAAS, SLC25A28, ATP6V0A1, EVI5, HDAC1, CDKAL1, NLGN2, TP53, L1CAM, CDC6, PSMB2, B4GALT2, PES1, DOP1A, TYRO3, GNAI3, ASPM, SNAP91, BUB3, SGMS1, HR, CAPZB, COL3A1, POLR1D, TSPO, H2AX, POLQ, KCNIP2, DTNB

Column: 41598_2020_77777_MOESM1_ESM.xlsx-Supplementary_Table_3-Unnamed_663
Caption: The 20**1**  Supplementary tables
Genes (53): DST, CDCA2, HEY1, TGFB1, CCNE1, POLQ, RRM2, GABBR1, RBL1, YWHAB, GUCY1A1, NEGR1, GNAI3, POLR1D, NFYC, PSMB2, RICTOR, HDAC1, FSTL1, HKDC1, GCNT2, STAM, IGFBP2, ASPM, CHI3L1, MTF2, ABCD3, KCNIP2, ATP6V1E1, DOCK9, ELOA, UROS, KIF3C, CCNB2, BUB3, SF3A3, ITPK1, KIF1B, TLE3, ATP6V0A1, TMEM97, HR, E2F7, POSTN, PABPC4, L1CAM, F2RL1, RIPK2, ARHGDIG, SGMS1, GOT1, TYRO3, ATRX

Column: 41598_2020_77777_MOESM1_ESM.xlsx-Supplementary_Table_3-Unnamed_664
Caption: The 20**1**  Supplementary tables
Genes (43): RBL1, DLG4, RAD54L, MDK, DTNB, TGFB1, ATP6V1E1, BUB3, ABCD3, KCNIP2, TP53, ELOA, EXO1, YWHAB, NCOA7, SF3A3, CCNB2, MAPK9, GOT1, IGFBP2, HKDC1, SLC25A28, RIPK2, SERTAD3, HS3ST1, DAP, MRTO4, CDCA2, CCR1, DOCK9, DBT, SGMS1, TUBGCP2, CHI3L1, ATRX, ARHGDIG, PES1, POLR1D, HR, ID4, FSTL1, NLGN2, CYCS

Column: 41598_2020_77777_MOESM1_ESM.xlsx-Supplementary_Table_3-Unnamed_665
Caption: The 20**1**  Supplementary tables
Genes (33): SMOC1, ASPM, MTF2, GOT1, L1CAM, BUB3, SCP2, TLE3, KIF3C, HS3ST1, MRTO4, NLGN2, COL3A1, CYCS, RICTOR, PES1, TP53, PPP1R8, ABI1, NEGR1, NCOA7, TUBGCP2, F2RL1, EVI5, FSTL1, DOCK9, CDKAL1, SERTAD3, CAPZB, AAAS, STAM, FGF13, SF3A3

Column: 41598_2020_77777_MOESM1_ESM.xlsx-Supplementary_Table_3-Unnamed_666
Caption: The 20**1**  Supplementary tables
Genes (43): MOV10, KIF18A, POLR1D, PPP1R8, MAPK8IP2, TUBB, CDK4, B4GALT2, ATRX, DTL, SLC25A28, FGF13, NCOA7, BCL2L2, GNAI3, RICTOR, HDAC5, RIPK2, ABCD3, EPB41, PES1, XRCC2, GCNT2, EZH1, ELOA, RAD54L, PSMB2, F2RL1, PCNA, CYCS, PCLAF, VASP, MRTO4, CCR1, FSTL1, SMOC1, TSPO, PLAT, CHEK1, HDAC1, CDCA2, GOT1, TLX1

Column: 41598_2020_77777_MOESM1_ESM.xlsx-Supplementary_Table_3-Unnamed_667
Caption: The 20**1**  Supplementary tables
Genes (28): IGFBP2, B4GALT2, FSTL1, SF3A3, DBT, ATP6V1H, TMEM97, TP53, OAT, TYMS, CHEK1, KIF3C, DOCK9, DLG4, BCL2L2, GABBR1, HK2, CDKAL1, SERTAD3, RICTOR, ABCD3, ELOA, SLC25A28, SHC3, PES1, NDUFB8, DST, ID4

Column: 41598_2020_77777_MOESM1_ESM.xlsx-Supplementary_Table_3-Unnamed_668
Caption: The 20**1**  Supplementary tables
Genes (28): HMMR, CCR1, GNAI3, CYCS, ATP6V1E1, TYMS, NFYC, GABBR1, SGMS1, CDCA2, ATRX, RAD54L, RICTOR, SERBP1, SF3A3, MRTO4, SLC25A28, B4GALT2, RIPK2, DNAJC12, GOT1, SMOC1, BUB3, XRCC2, NUMA1, LCAT, MAPK9, CYBB

Column: 41598_2020_77777_MOESM1_ESM.xlsx-Supplementary_Table_3-Unnamed_669
Caption: The 20**1**  Supplementary tables
Genes (43): AAAS, NEGR1, CDC6, AURKA, DLG5, ELOA, DBT, PLAT, DLG4, TP53, L1CAM, RBL1, TLE3, UROS, GCNT2, HS3ST1, STEAP3, RBP1, SERBP1, HEY1, MTF2, KCNIP2, MADD, TGFB1, ABI1, HDAC1, ITPK1, SMOC1, SHC3, SF3A3, ATP6V1H, PSMB2, SERTAD3, TYRO3, PPP1R8, BMP2, RIPK2, SLC25A28, MDH1, EPB41, MOV10, NDUFB8, ABCD3

Column: 41598_2020_77777_MOESM1_ESM.xlsx-Supplementary_Table_3-Unnamed_670
Caption: The 20**1**  Supplementary tables
Genes (38): KCNIP2, AAAS, DTNB, NCSTN, SGMS1, CYBB, HR, GNAI3, WDR37, ATP6V0A1, CCR1, NUMA1, B4GALT2, TYMS, TGFB1, ITPK1, H2AX, SHC3, ABI1, CLP1, GOT1, MDK, SF3A3, NLGN2, PES1, VASP, ID4, CAPZB, CYCS, AKR1A1, TUBB, MTF2, BIRC5, BUB3, PPP1R8, RRM2, GABBR1, AURKA

Column: 41598_2020_77777_MOESM1_ESM.xlsx-Supplementary_Table_3-Unnamed_671
Caption: The 20**1**  Supplementary tables
Genes (38): AKR1A1, NLGN2, LCAT, GOT1, GNAI3, STAM, TP53, ITPK1, DBT, CDCA2, ELOA, SF3A3, EZH1, TYMS, RER1, SHC3, DTL, ATP6V1E1, GABBR1, ATRX, PCNA, TGFB1, RABEP1, TLX1, CDKAL1, SGMS1, FGF13, ABI1, L1CAM, ABCD3, BCL2L2, PES1, TMEM97, DLG5, HMMR, TUBGCP2, NDUFB8, RICTOR

Column: 41598_2020_77777_MOESM1_ESM.xlsx-Supplementary_Table_3-Unnamed_672
Caption: The 20**1**  Supplementary tables
Genes (38): PLK1, HS3ST1, RIPK2, TYRO3, POLR1D, TP53, PPP1R8, VASP, DST, DOCK9, HDAC1, FGF13, ID4, SERTAD3, SMOC1, PES1, TYMS, MRTO4, ABCD3, FSTL1, GOT1, DBT, ELOA, STAM, ITPK1, UROS, ARHGDIG, CCR1, SERBP1, BUB3, ATP6V0A1, GNAI3, KCNIP2, SF3A3, HDAC5, ABI1, SMC4, SGMS1

Column: 41598_2020_77777_MOESM1_ESM.xlsx-Supplementary_Table_3-Unnamed_673
Caption: The 20**1**  Supplementary tables
Genes (38): ATP6V1E1, TUBGCP2, TP53, MDK, GABBR1, CDCA2, PLAT, MRTO4, TMEM97, FGF13, SLC25A28, PES1, DTL, L1CAM, RICTOR, GNAI3, NDUFB8, MDH1, SMOC1, NLGN2, PSMB2, DLG4, CCR1, NCSTN, HS3ST1, DOCK9, AAAS, AURKB, ATP6V1H, B4GALT2, NCOA7, ATRX, PCLAF, COL3A1, RAD54L, IGFBP2, ABCD3, MTF2

Column: 41598_2020_77777_MOESM1_ESM.xlsx-Supplementary_Table_3-Unnamed_674
Caption: The 20**1**  Supplementary tables
Genes (33): GNAI3, AAAS, EPB41, FSTL1, PSMB2, IGFBP2, ID4, CAPZB, CLP1, ATRX, NEGR1, WDR37, DLG4, BUB3, BMP2, L1CAM, ATP6V1H, SERTAD3, TP53, CYBB, XRCC2, PPP1R8, CYCS, ITPK1, PES1, HKDC1, VASP, TLE3, DST, SRXN1, MRTO4, HS3ST1, GOT1

Column: 41598_2020_77777_MOESM1_ESM.xlsx-Supplementary_Table_3-Unnamed_675
Caption: The 20**1**  Supplementary tables
Genes (38): SERTAD3, CDCA2, FGF13, ATP6V1E1, XRCC2, E2F7, NCOA7, VASP, NDUFB8, EVI5, DOCK9, PSMB2, ITPK1, GNAI3, TLX1, NUMA1, DBT, DST, ABCB9, AAAS, PPP1R8, CCR1, BMP2, ARHGDIG, PEF1, ABI1, RER1, IGFBP2, MTF2, ELOA, BUB3, MAPK8IP2, ATRX, BCL2L2, CDKAL1, NOTCH2, IDI1, STAM

Column: 41598_2020_77777_MOESM1_ESM.xlsx-Supplementary_Table_3-Unnamed_676
Caption: The 20**1**  Supplementary tables
Genes (48): TMEM97, RBL1, STAM, RIPK2, TP53, ABCD3, NCOA7, ITPK1, NDUFB8, FGF13, SF3A3, VASP, MAPK8IP2, TYRO3, ATP6V1E1, GABBR1, ABCB9, ARHGDIG, DLG4, B4GALT2, GUCY1A1, GCNT2, TGFB1, AKT2, PCLAF, BCL2L2, GNAI3, FSTL1, WDR37, AAAS, CYBB, KCNIP2, ABI1, HKDC1, CCR1, IGFBP2, BCL10, TUBGCP2, HS3ST1, KCNN1, ETHE1, BMP2, CAPZB, UBE2I, YWHAB, NUMA1, E2F7, EPB41

Column: 41598_2020_77777_MOESM1_ESM.xlsx-Supplementary_Table_3-Unnamed_677
Caption: The 20**1**  Supplementary tables
Genes (48): SHC3, RICTOR, CHEK1, SMOC1, SCP2, B4GALT2, OAT, NUMA1, RAD54L, EPB41, HKDC1, WASF2, DST, UROS, NFYC, GTSE1, SERBP1, NDUFB8, SGMS1, YWHAB, MAPK8IP2, TMEM97, MOV10, ID4, VASP, MAPK9, DTNB, DOP1A, CDKAL1, AAAS, IGFBP2, BCL2L2, PCLAF, TP53, POLR1D, PLAT, EXO1, NOTCH2, PTPN6, ABCD3, PLK1, RBL1, LCAT, SLC25A28, XRCC2, TGFB1, GABBR1, BUB3

Column: 41598_2020_77777_MOESM1_ESM.xlsx-Supplementary_Table_3-Unnamed_678
Caption: The 20**1**  Supplementary tables
Genes (48): GNAI3, KCNIP2, CYBB, CYCS, PCNA, SHC3, ASPM, VASP, TSPO, L1CAM, FGF13, UBE2I, RIPK2, MDK, GOT1, ID4, HKDC1, HK2, DTL, POLR1D, DTNB, TLE3, NLGN2, PSENEN, NUMA1, H2AX, IGFBP2, DLG5, TGFB1, TYMS, NFYC, ATP6V1E1, ITPK1, CDCA2, ABCD3, CCR1, MRTO4, PTTG1, MOV10, XRCC2, SLC25A28, OAT, NCSTN, HEY1, TP53, KIF1B, EPB41, B4GALT2

Column: 41598_2020_77777_MOESM1_ESM.xlsx-Supplementary_Table_3-Unnamed_679
Caption: The 20**1**  Supplementary tables
Genes (28): MOV10, DTL, GNAI3, CDCA2, DAP, DOCK9, HR, KIF3C, ITPK1, MAPK8IP2, FSTL1, NLGN2, PPP1R8, ABI1, DBT, ETHE1, TMEM97, CYBB, VASP, CCNB2, PSMB2, NUMA1, TLX1, ATP6V1E1, RIT1, RBL1, BCL2L2, HDAC1

Column: 41598_2020_77777_MOESM1_ESM.xlsx-Supplementary_Table_3-Unnamed_680
Caption: The 20**1**  Supplementary tables
Genes (43): CHI3L1, PCLAF, EPB41, HKDC1, SLC25A28, TP53, DST, PCNA, MRTO4, ARHGDIG, VASP, TGFB1, ATRX, RBL1, ELOA, SMOC1, PLAT, CDKAL1, NOTCH2, ABCD3, TSPO, BCL2L2, POLR1D, NEGR1, HK2, FSTL1, HS3ST1, BUB3, PPP1R8, DOCK9, TYRO3, L1CAM, MDK, CDCA2, AKT2, GOT1, PES1, YWHAB, FGF13, IGFBP2, SRXN1, SGMS1, CLP1

Column: 41598_2020_77777_MOESM1_ESM.xlsx-Supplementary_Table_3-Unnamed_681
Caption: The 20**1**  Supplementary tables
Genes (58): ABCD3, MTF2, PCNA, CHEK1, RAD54L, SRXN1, NDUFB8, ATRX, MOV10, SCP2, B4GALT2, FSTL1, TUBB, DST, NCOA7, DTL, RIPK2, LCAT, CCR1, TGFB1, PLAT, CYCS, VASP, PSENEN, NOTCH2, POLQ, GNAI3, KIF3C, RER1, NEGR1, NLGN2, POSTN, TYMS, KIF5C, RICTOR, TMEM97, TSPO, DBT, E2F7, HDAC1, ATP6V1E1, BMP2, KIF18A, SDC1, HKDC1, CDCA2, ELOA, NCSTN, XRCC2, MAPK9, YWHAB, AURKA, UBE2I, RRM2, SERTAD3, TP53, IDI1, WDR37

Column: 41598_2020_77777_MOESM1_ESM.xlsx-Supplementary_Table_3-Unnamed_682
Caption: The 20**1**  Supplementary tables
Genes (38): SLC25A28, POLQ, SMOC1, DTNB, ATP6V1H, HEY1, CAPZB, F2RL1, VASP, FGF13, RBL1, E2F7, GOT1, PPP1R8, AKT2, PLAT, KCNIP2, ID4, HK2, TP53, DLG4, EPB41, DBT, DST, SGMS1, CCR1, TYMS, TUBGCP2, RICTOR, CDCA2, PLK1, DLG5, B4GALT2, NUMA1, DOCK9, MRTO4, BCL2L2, ABCD3

Column: 41598_2020_77777_MOESM1_ESM.xlsx-Supplementary_Table_3-Unnamed_683
Caption: The 20**1**  Supplementary tables
Genes (48): HR, DLG5, CLP1, VASP, SRXN1, GUCY1A1, LCAT, SF3A3, RBL1, TUBB, STEAP3, XRCC2, ABI1, TYMS, TYRO3, GABBR1, PCLAF, DST, SERBP1, EPB41, WASF2, HKDC1, KIF5C, SMC4, CCNE1, TGFB1, NCOA7, MAPK8IP2, AAAS, BUB3, NOTCH2, HDAC1, BMP2, RIPK2, ABCD3, SGMS1, ITPK1, WDR37, EZH1, BCL10, DTNB, CYBB, E2F7, CHEK1, ARHGDIG, HDAC5, MAPK9, FSTL1

Column: 41598_2020_77777_MOESM1_ESM.xlsx-Supplementary_Table_3-Unnamed_684
Caption: The 20**1**  Supplementary tables
Genes (38): PPP1R8, SERTAD3, ID4, PLAT, SF3A3, AURKA, IGFBP2, TMEM97, TSPO, SGMS1, VASP, HK2, ATRX, PCLAF, CCNB2, GNAI3, CAPZB, ATP6V1E1, L1CAM, AAAS, DLG5, ITPK1, CYCS, GABBR1, MTF2, STAM, PSMB2, TP53, NFYC, RAD54L, NLGN2, BUB3, CHEK1, KIF5C, DTNB, AKR1A1, ABCB9, TYMS

Column: 41598_2020_77777_MOESM1_ESM.xlsx-Supplementary_Table_3-Unnamed_685
Caption: The 20**1**  Supplementary tables
Genes (48): CAPZB, CDC20, ATP6V1E1, RIPK2, NCOA7, ATP6V1H, L1CAM, SLC25A28, NUMA1, KCNIP2, HKDC1, CHEK1, SNAP91, NDUFB8, E2F7, TLX1, POLQ, BMP2, RER1, PTPN6, ELOA, PLAT, IGFBP2, RAD54L, SERTAD3, DTNB, MRTO4, AAAS, CYCS, SRXN1, MAPK9, B4GALT2, BCL10, NOTCH2, PSMB2, ABCD3, F2RL1, ABI1, CDCA2, TYRO3, HDAC1, TSPO, MTF2, H2AX, CCNB2, EZH1, CCR1, CLP1

Column: 41598_2020_77777_MOESM1_ESM.xlsx-Supplementary_Table_3-Unnamed_686
Caption: The 20**1**  Supplementary tables
Genes (38): VASP, HDAC1, FSTL1, PLAT, ETHE1, TSPO, GCNT2, EVI5, NDUFB8, E2F7, SLC25A28, RICTOR, CDKAL1, KIF3C, DBT, MDH1, XRCC2, ABCD3, PEF1, ELOA, RER1, DOCK9, ARHGDIG, DOP1A, PCLAF, TLE3, TMEM97, DLG4, IGFBP2, CHEK1, ITPK1, MTF2, B4GALT2, ATP6V1E1, IDI1, BUB3, HS3ST1, TRIB1

Column: 41598_2020_77777_MOESM1_ESM.xlsx-Supplementary_Table_3-Unnamed_687
Caption: The 20**1**  Supplementary tables
Genes (43): AAAS, FOXM1, RER1, POLR1D, NDUFB8, XRCC2, NCOA7, SNAP91, F2RL1, CDCA2, BCL2L2, DLG4, SGMS1, SPRY4, DLG5, ITPK1, POLQ, RABEP1, HK2, ABCD3, FGF13, B4GALT2, RIPK2, MOV10, LCAT, CAPZB, UBE2I, E2F7, ATP6V1H, PES1, MRTO4, L1CAM, KCNIP2, TP53, NEGR1, SLC25A28, GOT1, BMP2, ATP6V1E1, WDR37, TMEM97, NLGN2, SRXN1

Column: 41598_2020_77777_MOESM1_ESM.xlsx-Supplementary_Table_3-Unnamed_688
Caption: The 20**1**  Supplementary tables
Genes (43): KIF5C, DOCK9, FGF13, IGFBP2, CLP1, HEY1, FSTL1, KIF3C, SMOC1, ID4, CDC6, EPB41, NDUFB8, ABI1, DLG5, VASP, ATRX, DLG4, DST, NUMA1, RIT1, EVI5, TMEM97, TLX1, CDKAL1, AAAS, PTPN6, NOTCH2, YWHAB, MDH1, TYMS, HKDC1, SRXN1, CYCS, RBL1, L1CAM, GCNT2, IDI1, PLK1, SHC3, RER1, SLC25A28, STAM

Column: 41598_2020_77777_MOESM1_ESM.xlsx-Supplementary_Table_3-Unnamed_689
Caption: The 20**1**  Supplementary tables
Genes (28): ATRX, HR, MRTO4, SMOC1, GNAI3, NLGN2, TP53, PES1, XRCC2, AKR1A1, TMEM97, DTNB, IGFBP2, NUMA1, SLC25A28, ABI1, NDUFB8, STAM, DOCK9, TGFB1, ATP6V0A1, ABCD3, DTL, CHEK1, FSTL1, SF3A3, VASP, FGF13

Column: 41598_2020_77777_MOESM1_ESM.xlsx-Supplementary_Table_3-Unnamed_690
Caption: The 20**1**  Supplementary tables
Genes (28): MRTO4, ITPK1, UROS, KIF3C, ATP6V1E1, ETHE1, EPB41, MOV10, STAM, FSTL1, SF3A3, TP53, TLX1, TYMS, VASP, GOT1, RICTOR, AURKA, PES1, POLR1D, BUB3, CAPZB, PCNA, ABI1, CCR1, NLGN2, ID4, PEF1

Column: 41598_2020_77777_MOESM1_ESM.xlsx-Supplementary_Table_3-Unnamed_691
Caption: The 20**1**  Supplementary tables
Genes (48): H2AX, SCP2, RIT1, ATP6V1H, EZH1, PTPN6, PPP1R8, TYRO3, KIF18A, PSENEN, SMOC1, MAPK9, HK2, SLC25A28, WDR37, ABCB9, PLAT, TUBGCP2, DST, BIRC5, BUB3, PSMB2, HKDC1, STAM, PES1, L1CAM, PCNA, POLQ, CHI3L1, DAP, YWHAB, ABI1, TMEM97, CDCA2, AURKB, KCNIP2, CDK4, DTL, NOTCH2, GABBR1, CAPZB, DTNB, ELOA, RRM2, DOCK9, VASP, KIF5C, IGFBP2

Column: 41598_2020_77777_MOESM1_ESM.xlsx-Supplementary_Table_3-Unnamed_692
Caption: The 20**1**  Supplementary tables
Genes (43): MADD, TMEM97, ARHGDIG, SRXN1, KIF3C, TYRO3, ABI1, TSPO, CYCS, ELOA, POLQ, NEGR1, HEY1, MRTO4, PEF1, ID4, FSTL1, B4GALT2, E2F7, DST, RAD54L, HDAC1, PCLAF, RER1, IGFBP2, ATP6V1E1, DOCK9, HS3ST1, WASF2, SF3A3, TGFB1, MOV10, MDH1, HR, MDK, F2RL1, NUMA1, XRCC2, KCNIP2, TP53, SHC3, CDC6, AAAS

Column: 41598_2020_77777_MOESM1_ESM.xlsx-Supplementary_Table_3-Unnamed_693
Caption: The 20**1**  Supplementary tables
Genes (43): UROS, DOCK9, MRTO4, PSMB2, DTL, IGFBP2, AAAS, TYMS, SMC4, DST, SCP2, MAPK8IP2, ETHE1, CYCS, UBE2I, RIT1, ITPK1, CDCA2, TLE3, DLG5, TP53, TGFB1, SLC25A28, ARHGDIG, DLG4, HKDC1, DAP, GOT1, PCNA, TMEM97, HR, ID4, VASP, PLAT, ABCD3, PTPN6, ATP6V1H, GCNT2, PES1, CDC25C, FSTL1, BCL2L2, AKT2

Column: 41598_2020_77777_MOESM1_ESM.xlsx-Supplementary_Table_3-Unnamed_694
Caption: The 20**1**  Supplementary tables
Genes (48): AKR1A1, B4GALT2, CHEK1, HR, ABCD3, TLE3, CCR1, MAPK9, BCL2L2, NEGR1, KIF1B, KCNIP2, L1CAM, MAPK8IP2, CYCS, SGMS1, HYCC2, TYRO3, HEY1, ID4, UBE2I, TP53, SNAP91, TAF12, RIPK2, CHI3L1, TYMS, PPP1R8, DNAJC12, RICTOR, HDAC1, BUB3, RRM2, SLC25A28, GCNT2, CAPZB, DTNB, XRCC2, IGFBP2, ATP6V1E1, RIT1, NDUFB8, DBT, RER1, SPRY4, CDCA2, PABPC4, RBP1

Column: 41598_2020_77777_MOESM1_ESM.xlsx-Supplementary_Table_3-Unnamed_695
Caption: The 20**1**  Supplementary tables
Genes (33): EPB41, B4GALT2, L1CAM, TLX1, AAAS, NCOA7, CAPZB, MRTO4, PSMB2, WDR37, RBL1, VASP, YWHAB, GOT1, CCR1, SGMS1, CDKAL1, KCNIP2, EVI5, IDI1, HYCC2, ATRX, PLAT, TMEM97, TYMS, STEAP3, MOV10, PPP1R8, ATP6V1E1, TUBGCP2, SNAP91, SERTAD3, CCNB2

Column: 41598_2020_77777_MOESM1_ESM.xlsx-Supplementary_Table_3-Unnamed_696
Caption: The 20**1**  Supplementary tables
Genes (43): VASP, SNAP91, KIF5C, DOCK9, CYBB, EPB41, F2RL1, ATRX, GOT1, HDAC5, SGMS1, AAAS, RAD54L, AURKA, CAPZB, GNAI3, NUMA1, B4GALT2, CCR1, YWHAB, ABCD3, TUBB, DBT, CHEK1, CDCA2, GCNT2, TSPO, HDAC1, TAF12, PLAT, TMEM97, RIPK2, TP53, GUCY1A1, ABI1, HS3ST1, BUB3, L1CAM, CDKAL1, AKR1A1, NLGN2, WDR37, DNAJC12

Column: 41598_2020_77777_MOESM1_ESM.xlsx-Supplementary_Table_3-Unnamed_697
Caption: The 20**1**  Supplementary tables
Genes (28): RER1, ATP6V1E1, GOT1, EVI5, PEF1, PSMB2, IGFBP2, BUB3, TYMS, CCR1, CYBB, SMOC1, FGF13, DOCK9, E2F7, CDCA2, SERTAD3, HDAC1, PSENEN, TYRO3, TLE3, PCNA, NUMA1, VASP, DBT, STEAP3, GCNT2, ARHGDIG

Column: 41598_2020_77777_MOESM1_ESM.xlsx-Supplementary_Table_3-Unnamed_698
Caption: The 20**1**  Supplementary tables
Genes (38): CYCS, HDAC5, RAD54L, GOT1, SGMS1, SMOC1, HKDC1, GNAI3, HS3ST1, BCL10, HDAC1, MRTO4, CDKAL1, CLP1, SERBP1, NUMA1, CDC6, DLG4, FGF13, DTL, PLAT, AURKA, UBE2I, AKT2, NLGN2, WASF2, POLQ, ATRX, RIPK2, FSTL1, B4GALT2, NCOA7, SDC1, CYBB, CCNB2, LCAT, YWHAB, CHI3L1

Column: 41598_2020_77777_MOESM1_ESM.xlsx-Supplementary_Table_3-Unnamed_699
Caption: The 20**1**  Supplementary tables
Genes (38): ELOA, PCLAF, ATRX, TYMS, UROS, EVI5, CYCS, SCP2, POLR1D, PEF1, MOV10, ABI1, GCNT2, SGMS1, NUMA1, MAPK8IP2, CAPZB, NLGN2, IGFBP2, TUBGCP2, TSPO, CDC6, RICTOR, HR, CCR1, PPP1R8, TP53, GOT1, BUB3, HKDC1, ATP6V0A1, DOCK9, TLX1, B4GALT2, GNAI3, CDKAL1, HS3ST1, HK2

Column: 41598_2020_77777_MOESM1_ESM.xlsx-Supplementary_Table_3-Unnamed_700
Caption: The 20**1**  Supplementary tables
Genes (28): GOT1, HS3ST1, NCOA7, PPP1R8, ITPK1, FSTL1, ELOA, VASP, CYCS, WDR37, SGMS1, SCP2, F2RL1, PES1, AAAS, SMC4, ID4, GNAI3, MRTO4, HR, IDI1, CDKAL1, AKT2, PLAT, KIF3C, DOP1A, TGFB1, CCR1

Column: 41598_2020_77777_MOESM1_ESM.xlsx-Supplementary_Table_3-Unnamed_701
Caption: The 20**1**  Supplementary tables
Genes (33): KIF3C, GNAI3, NDUFB8, TGFB1, STAM, CCNB2, AAAS, TYMS, AKR1A1, ABCD3, UROS, BCL2L2, ELOA, MRTO4, SGMS1, PSMB2, SF3A3, PCLAF, SMOC1, TMEM97, NLGN2, VASP, CDCA2, PLAT, GOT1, NCOA7, CYCS, ABI1, KCNIP2, FSTL1, PES1, DBT, CCR1

Column: 41598_2020_77777_MOESM1_ESM.xlsx-Supplementary_Table_3-Unnamed_702
Caption: The 20**1**  Supplementary tables
Genes (33): EPB41, UBE2I, MRTO4, TMEM97, HEY1, TYRO3, ITPK1, YWHAB, SERTAD3, ATP6V1H, HKDC1, ELOA, AAAS, HK2, DTL, GOT1, DLG4, PEF1, GNAI3, AURKA, PLAT, PPP1R8, KIF5C, HDAC5, TLE3, HS3ST1, B4GALT2, SLC25A28, CLP1, FSTL1, TGFB1, DOCK9, ID4

Column: 41598_2020_77777_MOESM1_ESM.xlsx-Supplementary_Table_3-Unnamed_703
Caption: The 20**1**  Supplementary tables
Genes (28): RICTOR, KIF5C, BUB3, CYCS, DLG4, STAM, FSTL1, ABCB9, ATP6V1E1, CDCA2, PEF1, NCOA7, PES1, WASF2, TMEM97, AAAS, FOXM1, NEGR1, XRCC2, ITPK1, SF3A3, NUMA1, RAD54L, B4GALT2, MRTO4, PLAT, CAPZB, ETHE1

Column: 41598_2020_77777_MOESM1_ESM.xlsx-Supplementary_Table_3-Unnamed_704
Caption: The 20**1**  Supplementary tables
Genes (43): ARHGDIG, TYMS, GCNT2, BUB3, ITPK1, B4GALT2, CCNB2, NEGR1, AURKA, DTNB, XRCC2, SRXN1, MDK, MRTO4, CAPZB, ID4, SPRY4, TUBGCP2, DOCK9, EVI5, SF3A3, CYCS, DLG4, WASF2, CDCA2, TGFB1, BCL2L2, STAM, RICTOR, UROS, CHEK1, TUBB, ABCD3, PSMB2, NDUFB8, NFYC, CLP1, TP53, F2RL1, ELOA, ATRX, H2AX, SERTAD3

Column: 41598_2020_77777_MOESM1_ESM.xlsx-Supplementary_Table_3-Unnamed_705
Caption: The 20**1**  Supplementary tables
Genes (43): RICTOR, NCSTN, PLAT, GOT1, EVI5, RIT1, DST, MAPK9, NDUFB8, SHC3, NFYC, CDCA2, DTL, CYCS, DLG5, MOV10, TLX1, NEGR1, PCLAF, ABCD3, IDI1, TMEM97, DBT, BMP2, CCR1, AAAS, HDAC1, ATP6V1E1, ELOA, HKDC1, HS3ST1, SGMS1, AURKA, RER1, ID4, TP53, WASF2, RABEP1, ITPK1, TYRO3, L1CAM, DLG4, TSPO

Column: 41598_2020_77777_MOESM1_ESM.xlsx-Supplementary_Table_3-Unnamed_706
Caption: The 20**1**  Supplementary tables
Genes (53): HKDC1, CCR1, WASF2, RRM2, RAD54L, CLP1, KIF1B, GCNT2, HDAC1, PSMB2, UBE2I, DNAJC12, RER1, L1CAM, SGMS1, SF3A3, ATP6V0A1, PLAT, DTNB, RIT1, SPRY4, TP53, CXCR4, ARHGDIG, LCAT, CHI3L1, FGF13, MDK, SRXN1, GUCY1A1, GNAI3, NLGN2, ATP6V1E1, HR, PEF1, B4GALT2, MRTO4, HS3ST1, CYCS, DAP, ATRX, NDUFB8, YWHAB, AURKB, RIPK2, ABI1, KIF18A, HEY1, POSTN, KCNIP2, NEK2, UROS, GABBR1

Column: 41598_2020_77777_MOESM1_ESM.xlsx-Supplementary_Table_3-Unnamed_707
Caption: The 20**1**  Supplementary tables
Genes (38): FSTL1, KCNIP2, TYRO3, XRCC2, RAD54L, POLR1D, VASP, GOT1, ITPK1, RIPK2, PPP1R8, MRTO4, SMC4, NCOA7, EVI5, DBT, NOTCH2, POSTN, STAM, GCNT2, KIF3C, CDCA2, DST, SERTAD3, NUMA1, TGFB1, ATRX, DLG5, ARHGDIG, MDK, TUBGCP2, RICTOR, ATP6V1H, ELOA, F2RL1, TOP2A, EZH1, PES1

Column: 41598_2020_77777_MOESM1_ESM.xlsx-Supplementary_Table_3-Unnamed_708
Caption: The 20**1**  Supplementary tables
Genes (33): FGF13, SERTAD3, SPRY4, TYRO3, B4GALT2, F2RL1, HKDC1, MTF2, NCOA7, TLX1, DLG4, DOCK9, MOV10, ELOA, STAM, ATP6V1H, SF3A3, SRXN1, AURKA, CYCS, DBT, ITPK1, HS3ST1, KCNIP2, CDKAL1, GCNT2, NUMA1, GABBR1, CDCA2, HK2, L1CAM, ABCD3, UBE2I

Column: 41598_2020_77777_MOESM1_ESM.xlsx-Supplementary_Table_3-Unnamed_709
Caption: The 20**1**  Supplementary tables
Genes (33): STAM, SERTAD3, BCL10, VASP, GABBR1, RAD54L, RABEP1, BUB3, COL3A1, NCOA7, KIF5C, CLP1, DLG4, RICTOR, CYBB, MDK, CYCS, HR, ATP6V1E1, SMC4, RER1, CDKAL1, NLGN2, SLC25A28, ARHGDIG, ELOA, MRTO4, SF3A3, SRXN1, BCL2L2, F2RL1, DTL, HS3ST1

Column: 41598_2020_77777_MOESM1_ESM.xlsx-Supplementary_Table_3-Unnamed_710
Caption: The 20**1**  Supplementary tables
Genes (43): UROS, KCNIP2, SMOC1, CAPZB, MRTO4, SLC25A28, PCLAF, PES1, MOV10, CDCA2, RAD54L, AAAS, ABCD3, DOCK9, E2F7, ABI1, DBT, GOT1, FGF13, CENPA, VASP, SF3A3, KIF5C, GCNT2, CHEK1, PTTG1, RABEP1, RBL1, IGFBP2, AKT2, FSTL1, DLG4, CCR1, TMEM97, CYCS, HDAC1, MAPK8IP2, SGMS1, ITPK1, TYRO3, HS3ST1, TGFB1, TSPO

Column: 41598_2020_77777_MOESM1_ESM.xlsx-Supplementary_Table_3-Unnamed_711
Caption: The 20**1**  Supplementary tables
Genes (53): SHC3, ABI1, TLE3, HKDC1, ATP6V0A1, PCLAF, L1CAM, SERTAD3, BCL10, RICTOR, ARHGDIG, PES1, SLC25A28, SF3A3, POSTN, STAM, XRCC2, ETHE1, CCR1, NUMA1, PSENEN, POLQ, SMC4, GOT1, PLAT, DOCK9, HEY1, SMOC1, NLGN2, TMEM97, RRM2, SDC1, NCOA7, HR, DTNB, IGFBP2, TP53, DBT, CYBB, TYMS, NOTCH2, DST, ATRX, CAPZB, NEGR1, IDI1, EVI5, KIF3C, POLR1D, UBE2I, RBL1, PSMB2, PCNA

Column: 41598_2020_77777_MOESM1_ESM.xlsx-Supplementary_Table_3-Unnamed_712
Caption: The 20**1**  Supplementary tables
Genes (33): SMOC1, DOCK9, BUB3, GNAI3, TMEM97, BMP2, AURKA, HR, TP53, ITPK1, RAD54L, ABI1, GCNT2, SF3A3, CCR1, ATRX, UROS, MRTO4, MOV10, WDR37, IDI1, ELOA, NEGR1, B4GALT2, KCNIP2, CDCA2, NCOA7, DBT, NLGN2, PLAT, PSMB2, GOT1, TGFB1

Column: 41598_2020_77777_MOESM1_ESM.xlsx-Supplementary_Table_3-Unnamed_713
Caption: The 20**1**  Supplementary tables
Genes (53): RAD54L, DST, TGFB1, B4GALT2, NDUFB8, AAAS, UROS, ITPK1, PSMB2, GNAI3, TYRO3, RIT1, MOV10, ATRX, TMEM97, PLAT, SMOC1, PCLAF, KIF3C, NCOA7, E2F7, CCNB2, H2AX, AKR1A1, BCL2L2, YWHAB, L1CAM, ATP6V1E1, BMP2, ETHE1, PES1, F2RL1, HDAC1, SMC4, SCP2, DLG5, MDH1, NEGR1, DOCK9, SF3A3, CDK4, CCR1, MTF2, MAPK9, PCNA, GCNT2, DBT, AURKA, ARHGDIG, PPP1R8, IGFBP2, POLR1D, DLG4

Column: 41598_2020_77777_MOESM1_ESM.xlsx-Supplementary_Table_3-Unnamed_714
Caption: The 20**1**  Supplementary tables
Genes (48): SHC3, TP53, KCNIP2, H2AX, TSPO, ETHE1, DST, XRCC2, RICTOR, FSTL1, TYRO3, GNAI3, DLG5, CYCS, DOP1A, CAPZB, CHI3L1, ITPK1, NUMA1, EZH1, ARHGDIG, SERTAD3, HK2, DLG4, MDH1, RER1, NCSTN, PPP1R8, IGFBP2, SPRY4, DTNB, BUB3, DOCK9, TYMS, AAAS, HEY1, HR, EPB41, NLGN2, CLP1, ATP6V1H, CCNE1, SF3A3, MOV10, MDK, HS3ST1, ABCD3, SMOC1

Column: 41598_2020_77777_MOESM1_ESM.xlsx-Supplementary_Table_3-Unnamed_715
Caption: The 20**1**  Supplementary tables
Genes (58): GNAI3, GABBR1, EVI5, HKDC1, DLG5, B4GALT2, NOTCH2, KIF5C, EZH1, PPP1R8, DTL, CYCS, PCNA, WASF2, ATP6V1H, DOP1A, HR, AAAS, SRXN1, ABI1, BMP2, DTNB, XRCC2, FSTL1, NFYC, NDUFB8, DLG4, AKR1A1, TSPO, TMEM97, L1CAM, HDAC1, TYRO3, TYMS, GUCY1A1, PCLAF, VASP, CAPZB, SHC3, SF3A3, TLX1, ID4, TUBB, NCSTN, EPB41, STEAP3, TUBGCP2, NUMA1, POLQ, CHEK1, OAT, WDR37, H2AX, ARHGDIG, HEY1, YWHAB, ATP6V0A1, SGMS1

Column: 41598_2020_77777_MOESM1_ESM.xlsx-Supplementary_Table_3-Unnamed_716
Caption: The 20**1**  Supplementary tables
Genes (28): PTTG1, SGMS1, NCOA7, AAAS, RICTOR, ID4, IGFBP2, PPP1R8, RBL1, RAD54L, HKDC1, NUMA1, PES1, KCNIP2, HEY1, MOV10, PTPN6, ITPK1, HR, NEGR1, ATRX, MAPK8IP2, PCLAF, VASP, WASF2, FSTL1, GOT1, ABCD3

Column: 41598_2020_77777_MOESM1_ESM.xlsx-Supplementary_Table_3-Unnamed_717
Caption: The 20**1**  Supplementary tables
Genes (28): SGMS1, CDCA2, ABCB9, SRXN1, NCOA7, AAAS, CYCS, STAM, XRCC2, ITPK1, SF3A3, E2F7, DLG4, ID4, HDAC5, MRTO4, RAD54L, TMEM97, PLAT, NEGR1, PPP1R8, BUB3, DST, DOCK9, GABBR1, TGFB1, ARHGDIG, GOT1
